Paper: PMC7131892 (part 36 of 222)
Gene lists read by software from the paper's tables and supplementary files (Rummagene). Names were converted to human gene symbols, whatever the organism studied; row order is not kept.

Column: NIHMS1554664-supplement-Sup_DataSet_5.xlsx-GO_SCZ-Unnamed_84
Caption: top of the list by performing an incremental enrichment analysis (Methods, see Supplementary Data 4–**5**)  Supplementary Data 5 Gene ontologies of brain disorder risk genes based on cMAGMA
Genes (82): ACIN1, ACVRL1, ADCYAP1, ADPRHL1, AKR1A1, AQP2, ATP1A3, ATP6V1C1, ATP8B3, B3GNT3, BCL2L12, BHLHA15, BLOC1S1, BNIP2, CHD8, CLDN12, CLTB, CUL9, DGKI, DLG5, DLL1, DNAL1, DYRK1B, EGFR, EPM2AIP1, ESPL1, EXOC3L1, FGF23, GABARAP, GC, GEM, GLI3, HACD1, HIP1R, HIRA, HMGA2, HOXB3, HOXD13, IFT74, IGFBP5, IL2RB, KATNA1, LRRTM4, MAPK8IP1, MARS2, MICU2, MYO5B, NAPEPLD, NCBP2, NEDD9, NOL3, NRG1, PADI4, PCDHB12, PDIA6, POLE3, PPP4R1, PRKAA1, RBBP6, RPRD1B, SATB2, SCN1A, SEPSECS, SGTA, SLC8A1, SMARCD2, SNCA, SNF8, SOS1, TCP11, TENT2, TGFBR2, TLR4, TLR9, TNKS, TRIM62, TRPV1, TTLL8, VEGFA, WDR33, WDR48, WRN

Column: NIHMS1554664-supplement-Sup_DataSet_5.xlsx-GO_SCZ-Unnamed_85
Caption: top of the list by performing an incremental enrichment analysis (Methods, see Supplementary Data 4–**5**)  Supplementary Data 5 Gene ontologies of brain disorder risk genes based on cMAGMA
Genes (82): AANAT, AGAP1, ARPC4-TTLL3, ATP13A2, ATP5F1C, BDNF, BRCA2, CAMK2D, CARS1, CATSPERG, CCT7, CDK12, CHAC1, CHD8, CIT, CKAP2, CNTRL, CRIPT, DCLRE1C, DHCR24, ELF1, ENG, ESPNL, F11R, FAAH, FGF21, FRMD4A, FZD1, FZD5, GABRG2, GINS1, GRB7, GRIN2A, GSK3A, HMGCR, HSPD1, INO80D, INPP5K, KCNE1, KIF21A, KIFC2, KLHL12, LARP1, LATS1, MEA1, MED27, NKX6-1, NR4A3, NTNG2, PAM, PATZ1, PFKFB2, PHETA2, PHF12, PIAS4, POLR3A, PRKAG1, PTK2B, PTPRN2, RAB4A, RAF1, RANGAP1, RBFA, RERE, RIPK1, RNF34, RORB, RRAD, SDC1, SF3B1, SGSM2, SLC22A6, SMPD1, SPHK1, SYNE1, TLK2, TMED9, TTK, VPS8, XPA, YOD1, YWHAZ

Column: NIHMS1554664-supplement-Sup_DataSet_5.xlsx-GO_SCZ-Unnamed_86
Caption: top of the list by performing an incremental enrichment analysis (Methods, see Supplementary Data 4–**5**)  Supplementary Data 5 Gene ontologies of brain disorder risk genes based on cMAGMA
Genes (80): AANAT, ABCD3, ACER1, ANK2, ANKRD1, BBS2, BCL2, BMPR2, BORA, CA9, CACYBP, CAV1, CCT6A, CDK5R1, CHD1, CHRNA2, DAO, DENND5A, DMRTA2, DST, DTX3L, EPO, ERF, ERRFI1, EVI5L, FKRP, FOXH1, FZD2, GATAD2A, HACL1, HAND1, HHIP, IFT52, JAML, KALRN, KCNC3, KIF18A, KIF3B, KIF5C, KLF1, LRIG1, LRP1, LRP5, MAP1LC3B, METTL3, MMUT, MYO1A, NCBP1, NDUFB8, NSG1, PPARG, PPP2R2B, PRKN, PROX2, PRPF19, PSMD14, PTPRA, RB1, RRAGA, SLC12A4, SNAP29, SOS2, SOX10, SRPRA, SRSF7, ST20-MTHFS, SVIL, TBX2, TEK, TENT4A, TLR2, TNFAIP2, TUT1, TXNL4A, UBE3D, USP14, VAMP2, VPS11, WASHC4, WWC1

Column: NIHMS1554664-supplement-Sup_DataSet_5.xlsx-GO_SCZ-Unnamed_87
Caption: top of the list by performing an incremental enrichment analysis (Methods, see Supplementary Data 4–**5**)  Supplementary Data 5 Gene ontologies of brain disorder risk genes based on cMAGMA
Genes (81): AARSD1, ADRA1A, APTX, ARHGEF19, ART4, ASS1, CACNA1A, CALHM1, CARMIL2, CASP1, CBY1, CHRM2, CNOT12, CNR1, COXFA4L3, DAAM1, DEGS2, DHX35, DPYSL3, DVL1, DYNLRB2, EP300, ESRRB, FBXL5, FSHB, H3-3B, HDAC1, IFIH1, IFT81, IK, IQUB, IRS2, JAK3, KIF2B, KL, LRRK2, MED21, MUC16, MYO5B, MYOG, NEIL2, NGLY1, NIPSNAP2, NOTCH1, NRXN1, PANK2, PDGFRB, PLCG1, PLPBP, PLXDC1, PPP1R1B, PRKN, PTK2B, REP15, RGS2, RIOK3, RPL13A, RPL35, SLC12A5, SLC26A6, SPAG8, SPPL3, SQSTM1, SRRM2, SRSF4, STK4, STX5, TAL1, TIMELESS, TMEM184A, TOP2A, TOPORS, ULK1, USP19, USP42, USP53, VANGL2, VPS37A, WNT4, YWHAB, ZNF85

Column: NIHMS1554664-supplement-Sup_DataSet_5.xlsx-GO_SCZ-Unnamed_88
Caption: top of the list by performing an incremental enrichment analysis (Methods, see Supplementary Data 4–**5**)  Supplementary Data 5 Gene ontologies of brain disorder risk genes based on cMAGMA
Genes (79): ALDH5A1, APP, AREL1, ARG1, ASH1L, ATP5MG, ATXN2L, B9D2, BCAS3, BCL11A, CACNA1B, CD3G, CHEK1, CNTN2, CPSF6, CTH, CTNND1, CYB561A3, DCTN3, DENND6A, DNAJB1, DNAL4, DNASE2B, DUSP2, ELOVL6, EME1, ENOSF1, ENTPD5, EXOC3L4, FGF8, FLOT2, FRMD4B, FZD5, GABRB2, GFPT1, GSK3A, HASPIN, HPS6, INO80B, INTS6, LPIN1, MAP2K5, MKKS, MYO7B, NMNAT2, P4HA3, PRMT1, PSMA2, RAD1, RAMP2, RANBP3L, RASA3, RBM15, RELA, RGS5, RIN3, RIPK1, SACS, SALL4, SFPQ, SHH, SLC2A4, SMCHD1, SMG8, SNRNP200, SNTB2, SP4, STAU1, SYTL3, TRAK1, TRIM24, TSHB, TSHZ3, VANGL2, VAX1, VRK1, WIPI2, WNT5A, ZMYM2

Column: NIHMS1554664-supplement-Sup_DataSet_5.xlsx-GO_SCZ-Unnamed_89
Caption: top of the list by performing an incremental enrichment analysis (Methods, see Supplementary Data 4–**5**)  Supplementary Data 5 Gene ontologies of brain disorder risk genes based on cMAGMA
Genes (79): ACTR3, AP2A2, APC, APEX1, ATF4, ATP6V0A4, B2M, BMAL1, BMP7, CAMK1D, CASP1, CEP170, CLDN1, CWC27, DCDC2, DLG4, DLST, DRD2, EFNA5, EGR2, EIF2A, EIF2S2, EML2, FICD, FLT3, GALNT9, GDNF, GLMN, GOT2, GSTO1, HARS2, HEXIM2, HMGA2, HOXB3, IFT27, KIF5B, KLHL29, KLHL9, LMNA, LRPPRC, MAP6, MCTP1, MON1A, NDUFV1, NGF, NUMA1, ORMDL3, OTX2, PARP9, PDE2A, PHF24, PLOD2, POLR2C, PPARG, PTCH2, PTPDC1, RABGGTA, RAD50, RAN, RECQL4, RERE, RGS4, RICTOR, RRAGC, SDHAF3, SLIT2, SNF8, SUDS3, SUFU, SYT3, TENT5B, TFEC, TNNC1, UBE2R2, USP34, VPS39, VPS72, VWA8, XIRP2

Column: NIHMS1554664-supplement-Sup_DataSet_5.xlsx-GO_SCZ-Unnamed_90
Caption: top of the list by performing an incremental enrichment analysis (Methods, see Supplementary Data 4–**5**)  Supplementary Data 5 Gene ontologies of brain disorder risk genes based on cMAGMA
Genes (78): AP2A1, ARHGAP12, ARPC5, ASF1A, ATP13A2, ATP5PD, ATPAF2, AXIN2, BHLHE41, BTRC, C6orf89, CALM2, CASP5, CAV2, CCT8, CDK4, CDKL1, CERS6, CFHR4, CFHR5, CHD8, CPLX3, DBR1, DKK1, DNAI2, DOCK4, DRD2, EGR2, EOMES, EPB41L5, ERLIN1, FIGNL1, FLAD1, FOXP1, GAP43, GHR, GOT1, GRK4, HOXB1, HSPA2, IRF6, KATNAL1, KLC1, LUC7L2, MAP2K5, MEIOB, MUC6, NCK1, NDUFB9, NOM1, PAK5, PARK7, PCLO, PDGFRB, PHETA2, POFUT1, PRKAA1, PRKCI, PROX1, PRPF3, RAD9B, RBP7, RNF2, SNAP25, SNX20, SPPL2A, STX3, SULT1A3, TBK1, TGFBR2, TLE4, TPCN1, TRAF6, TRIM24, USB1, VEGFC, VPS33B, VPS39

Column: NIHMS1554664-supplement-Sup_DataSet_5.xlsx-GO_SCZ-Unnamed_91
Caption: top of the list by performing an incremental enrichment analysis (Methods, see Supplementary Data 4–**5**)  Supplementary Data 5 Gene ontologies of brain disorder risk genes based on cMAGMA
Genes (76): ACAT2, AGT, ALB, AP2A1, ARHGAP18, ARID1A, ATE1, ATP6V0D1, ATP8A2, BAG4, CAV1, CDC25C, CELF4, CHAMP1, CHEK2, CLDN19, CRK, CUL4A, DIXDC1, DNASE1L3, EARS2, EIF3H, ELF1, EREG, FHL2, FIBP, GNL3, HEYL, HNF1A, KIF23, KIF3B, KIF7, LONP2, MACF1, MAPT, MUC1, MYO1H, NDUFS5, NFE2, NICN1, NIN, NLRC5, NMT2, NRBP1, PCSK2, PCYT1A, PDLIM1, PPARD, PRKRIP1, PTBP2, RBBP6, REC8, RPLP1, SERPINF1, SGSM1, SLC12A4, SNTB1, SPTLC3, SRC, STMN1, SYT11, TARS1, TBX6, TIMM17A, TMC2, TRPV2, TSPAN8, UBE2O, UBXN6, UCHL5, ULK1, UPF3A, VAMP2, VANGL2, WNT3, WNT5A

Column: NIHMS1554664-supplement-Sup_DataSet_5.xlsx-GO_SCZ-Unnamed_92
Caption: top of the list by performing an incremental enrichment analysis (Methods, see Supplementary Data 4–**5**)  Supplementary Data 5 Gene ontologies of brain disorder risk genes based on cMAGMA
Genes (77): ABCC1, ADCY3, AGXT2, AMFR, APC2, ARFGAP2, ARHGEF7, ATP5ME, ATP6V1D, B3GALT1, BCL9, C2CD3, CATSPER4, CCT6A, CDC20, CELF1, CFHR5, CHRM3, CLK2, CNTN5, CREB1, CSNK1G2, CTCFL, DNAH12, ECHDC2, EFNB2, EGR1, EXO5, FBXW4, FOXO1, GAL3ST1, GATA3, GJA1, GPM6A, GRB10, HAUS2, HEY2, IL1A, IQCF1, KIF26B, KLC1, KLHL7, MICALL2, MTFMT, NIPBL, NOL3, NSG1, OR2A4, PCDHB13, PFN1, PHETA1, PITX2, POLG, POLR3K, POMK, PPL, PPP1R15B, PRC1, PRDX6, PRKD1, RASA4B, RBBP8, RHO, RNASEL, RPS9, SCLT1, SLC12A5, SLC35B4, SRF, TBC1D16, TNNI3, TUBGCP6, UBE2N, UBQLN4, WBP2, WDR81, ZMYND8

Column: NIHMS1554664-supplement-Sup_DataSet_5.xlsx-GO_SCZ-Unnamed_93
Caption: top of the list by performing an incremental enrichment analysis (Methods, see Supplementary Data 4–**5**)  Supplementary Data 5 Gene ontologies of brain disorder risk genes based on cMAGMA
Genes (76): ACADS, ACTR3, ARHGEF16, ATP8B4, BDNF, BRD8, CACYBP, CALM3, CALR, CDC42EP2, CDS1, CLASP2, CLDN3, CPSF7, DENND1B, DNTTIP1, ECM1, ELL3, EPHB2, ERN2, ETNPPL, FBXL15, FGF9, FLRT1, GABBR2, GCNT1, HAND2, HHEX, INTS9, ISCA1, ITPR1, KCTD6, KIAA0586, KLC2, MAGI2, MBD5, MED28, MED30, MSX2, MYL2, NOB1, NOD1, PCDH15, PCNA, PIGG, PPP1R3G, PRIMPOL, PRRT2, PTBP3, PTH, PTPRK, RAB4A, RARS1, RASGRP1, RPS21, RPS24, RYR1, SBK1, SFTPB, SPHK1, SPTBN1, SQSTM1, SRMS, STAU1, SUFU, SYBU, TBC1D4, TBX2, TOR2A, TOX2, TRIM24, TTBK2, TUBGCP4, UQCRFS1, USP35, UTS2R

Column: NIHMS1554664-supplement-Sup_DataSet_5.xlsx-GO_SCZ-Unnamed_94
Caption: top of the list by performing an incremental enrichment analysis (Methods, see Supplementary Data 4–**5**)  Supplementary Data 5 Gene ontologies of brain disorder risk genes based on cMAGMA
Genes (75): AKAP9, AMOTL1, ARL3, ATP2A1, AXIN1, BMP6, CACNA2D4, CANX, CCDC88A, CCL19, CGA, CSDC2, CTCF, DAAM1, DCAF4, DNAJB4, EPRS1, FEZ1, FOLR2, GAMT, GHRHR, GJA1, GORAB, HGD, IK, INO80, ISG20L2, LATS1, LDLRAD4, LRP4, LRRFIP1, LRRK2, MED13, MEF2D, METTL3, MYO1D, NASP, NBN, NDUFA3, NKX1-1, NMNAT3, NOCT, NPY5R, NUTF2, P2RX2, POP1, PRKCI, PROX2, RGS18, RNF11, RPS11, RUFY1, SARDH, SEPTIN2, SLC9A9, SLIT2, SRPK2, SSU72, STAT5A, SUFU, TAF8, TET3, TIMM8B, TNFAIP3, TSHZ3, TTC23L, UGT8, VAMP5, VDR, VPS16, WDFY3, WNT3A, WRAP73, WRN, YOD1

Column: NIHMS1554664-supplement-Sup_DataSet_5.xlsx-GO_SCZ-Unnamed_95
Caption: top of the list by performing an incremental enrichment analysis (Methods, see Supplementary Data 4–**5**)  Supplementary Data 5 Gene ontologies of brain disorder risk genes based on cMAGMA
Genes (77): AKAP9, ARHGAP1, B3GLCT, BASP1, BICD1, C1QBP, CACNA1C, CACNA1H, CALM1, CASP9, CEP128, CHEK2, CHMP1B, CITED2, CPM, CSTA, CUL2, DAGLA, DNHD1, DOC2B, DOCK1, DST, EIF6, EPC1, EPHB1, GAL3ST3, GNAI1, GPT2, GRIN1, HOOK3, HORMAD1, INTS10, JAM3, KIF20B, LSM1, MAP1S, MAP2K2, MAP3K7, MCM4, MED1, MED20, MICOS10, MTRR, NIT2, NR4A2, NSG1, PARD6A, PEX19, PHF13, PIERCE1, POLL, POLR2H, POLR3G, PPP1R16A, RARRES2, RBM25, RGS2, RICTOR, RPL13A, SHISA6, SLC2A8, SYNE1, TBC1D10B, TCTN2, THRB, TIMELESS, TLR2, TMEM192, TMEM74, TOX3, TRAF3, TSLP, UCHL3, VPS33B, WIPF1, XYLT1, ZNF639

Column: NIHMS1554664-supplement-Sup_DataSet_5.xlsx-GO_SCZ-Unnamed_96
Caption: top of the list by performing an incremental enrichment analysis (Methods, see Supplementary Data 4–**5**)  Supplementary Data 5 Gene ontologies of brain disorder risk genes based on cMAGMA
Genes (73): ABHD14A-ACY1, ACADM, ADORA1, AKAP5, AKAP6, ALKBH3, ARHGAP32, ASAP2, ATP6V1G1, CCDC3, CDC20, CDC25A, CDK5, CLIP1, CLMP, DMXL2, DNAH2, DYRK2, EGR1, ERCC2, ERI1, FSHB, GCK, GEMIN6, GLUL, HECW2, HIF1A, HNRNPA0, HOXA7, IGF2BP1, JAKMIP1, JAM3, LGI4, LLGL1, MCHR1, MCM7, MDM2, MED1, MED31, MYOG, NAGK, NPPC, NRIP1, NSG2, OGA, OPRD1, PARP1, PAX1, POU4F2, PRIMPOL, PSMD3, PTK7, RAB11B, RAD1, RBP4, RBPJ, RELN, RNF112, ROCK2, RPGRIP1L, RPL11, S1PR2, SCN5A, SCRIB, SENP5, SHOX2, SPHK1, SYT9, TBX20, TRPS1, TRPV1, UQCRH, WBP4

Column: NIHMS1554664-supplement-Sup_DataSet_5.xlsx-GO_SCZ-Unnamed_97
Caption: top of the list by performing an incremental enrichment analysis (Methods, see Supplementary Data 4–**5**)  Supplementary Data 5 Gene ontologies of brain disorder risk genes based on cMAGMA
Genes (72): ACTG1, ADAM17, ADRA1A, ANKRD13D, ARHGEF2, ARL6IP4, ATP5MK, B3GNT6, BTG2, CACNA1E, CCDC50, CCT3, CD8B, CENPE, CHRNA10, CTNNB1, DENND4C, DIS3L2, DNAH14, DNM1, DSG1, ENDOG, FGFRL1, GBA1, GCH1, GLS, GNAQ, GRAMD2B, HEY1, HOXA7, ILK, INHBA, KIF3A, KIF5B, MAP6D1, MCEE, MCOLN2, MTERF4, MYH14, MYO5A, NDRG1, NKX2-2, NSL1, P2RX4, PCDHB11, PPM1L, PPP3CA, RABGAP1L, RAD23B, RAD50, RBCK1, RELB, RGS4, RGS6, RNF43, ROR2, RPS27, RPS8, SARS2, SGPL1, SMARCD2, SNRPA1, SRF, SRSF12, STAT3, SUCLA2, TENT2, TJP1, TRIP11, VCP, VGF, YME1L1

Column: NIHMS1554664-supplement-Sup_DataSet_5.xlsx-GO_SCZ-Unnamed_98
Caption: top of the list by performing an incremental enrichment analysis (Methods, see Supplementary Data 4–**5**)  Supplementary Data 5 Gene ontologies of brain disorder risk genes based on cMAGMA
Genes (73): ACTR8, ADAP2, ADGRB3, ARF4, ARL13B, ASAP1, ATP1A3, CCDC47, CCT6B, CDK4, CENPF, CHCHD4, CHMP6, CIB2, CPEB2, CRABP1, DPM3, EGR2, EIF2AK4, EIF2D, ENY2, FAM161B, FCHSD1, FZD3, GOT2, GPAT4, HECTD3, HOXC13, IFT52, JPH3, KANK1, KDR, KIF18B, LDB2, MARCHF3, MARVELD2, MAX, MTERF3, MUC12, MYO5A, NDUFA11, NHP2, NOS3, ODC1, OTULIN, PDCD6IP, PHF12, PIH1D1, POC1B, PPP1CC, PPP4R2, PROX1, RACGAP1, RAF1, RYR2, SLC8A1, SMU1, SORL1, STING1, SYT11, SYT16, SYT5, TBC1D17, TBX2, TERT, THAP9, TSNARE1, URI1, VEGFA, WLS, WRN, ZFYVE1, ZHX2

Column: NIHMS1554664-supplement-Sup_DataSet_5.xlsx-GO_SCZ-Unnamed_99
Caption: top of the list by performing an incremental enrichment analysis (Methods, see Supplementary Data 4–**5**)  Supplementary Data 5 Gene ontologies of brain disorder risk genes based on cMAGMA
Genes (73): ADAR, ALOXE3, ANGPT1, ANKRD27, ARID1A, BAG4, BHLHE41, CAMK1D, CENPA, CGAS, CHRNA10, COPS5, CRPPA, CXCL12, DARS1, DDX49, DISC1, DNAJB14, ECD, EFNA5, EPHA7, EPO, EXOC8, EYA1, FAF1, FBXL12, FIGNL1, FRMPD2, GPR37L1, GPT, GTF2A2, HBEGF, HOXB13, HTATIP2, IDUA, IRF3, KIF24, KLF4, MAP3K10, MAPT, MEIS3, METTL3, MICOS13, MSTN, MTCL1, MTUS2, MYOG, NPM1, PHETA1, PI3, PIEZO2, PIP4K2C, PNRC1, PPM1B, PRKCD, PSMD11, RB1, RBPJ, REP15, RYR3, SIPA1L1, SIX2, SNAPIN, SPEF1, STAG1, SYT12, TBC1D14, THBS1, TMEM65, TRMT1, UBASH3B, VPS37D, WHAMM

Column: NIHMS1554664-supplement-Sup_DataSet_5.xlsx-GO_SCZ-Unnamed_100
Caption: top of the list by performing an incremental enrichment analysis (Methods, see Supplementary Data 4–**5**)  Supplementary Data 5 Gene ontologies of brain disorder risk genes based on cMAGMA
Genes (73): ABITRAM, ADAM10, ALOX12B, ARC, ATP2B2, ATP4A, BCL11B, BNIP2, CCL21, CCT8, CDC25A, CENPF, CHID1, CIP2A, CLDN20, COX8A, DENND3, DESI2, DGKI, DOCK10, DSTYK, DYNC2H1, ECHS1, EVC2, FEN1, FRS2, GRPEL2, GRWD1, HAND1, HOXC13, IDH1, IGF1R, INPP5F, KIF14, KIF3B, KYNU, LDB3, LPXN, MAP1S, MAPK4, MEX3D, MFAP4, MICAL2, MUC5AC, MYH8, NALF1, NBN, NCOA3, NPR2, NUDT5, NUGGC, OTOA, PLEKHF2, PNLDC1, PRKG1, PRKN, PRMT7, PSIP1, PTK2, RABGEF1, RNF6, RPS6KB1, SCN5A, SNAP47, SNAPC2, SRR, STAT1, SYT5, TBC1D10C, TRIM8, UBXN6, USP46, WDR83

Column: NIHMS1554664-supplement-Sup_DataSet_5.xlsx-GO_SCZ-Unnamed_101
Caption: top of the list by performing an incremental enrichment analysis (Methods, see Supplementary Data 4–**5**)  Supplementary Data 5 Gene ontologies of brain disorder risk genes based on cMAGMA
Genes (72): AGAP1, AIP, APLF, AQP2, ARL2BP, ATF4, ATG9A, ATP13A1, ATP2B2, BOK, BSPRY, CACNA1D, CD320, CNTFR, DNAH17, DNAJC2, DUSP7, ELFN1, EPHB2, ERCC2, GALNT4, GRIN2B, GRIN2D, HIP1R, HOXC11, IFNAR2, IFT172, KCNQ3, LRP4, MESP1, MYH10, ORC4, PAFAH1B2, PCDH8, PCYOX1, PDCD10, PDCD6IP, PDPK1, POFUT3, POLL, POP4, PPA2, PPAT, PPP1R9B, PRKD1, PRPF40A, PXDNL, RASA3, RNF112, RPL10L, RPS17, RPS27A, RYK, SAMD9L, SEPTIN12, SLC17A8, SMAD4, SPTBN4, SRSF6, SSNA1, SUMO2, SYNPO, TESMIN, TIAM1, TIMM22, TLR2, TNNT2, UBE2B, UBE2D3, UNC13A, USP45, VCP

Column: NIHMS1554664-supplement-Sup_DataSet_5.xlsx-GO_SCZ-Unnamed_102
Caption: top of the list by performing an incremental enrichment analysis (Methods, see Supplementary Data 4–**5**)  Supplementary Data 5 Gene ontologies of brain disorder risk genes based on cMAGMA
Genes (71): ABHD17C, ANAPC15, APH1B, ARAP3, ARHGAP27, ATG4B, BAG5, BATF3, BMAL1, CACNA1D, CACNA2D3, CAPN10, CCL19, CHD3, CIAO1, CLDN22, COL1A1, CREB1, DCTN5, DDB1, DENND6B, DNAH11, EGR2, ELP2, ERBB2, EXOC4, FARSB, FHIT, FOXP2, GAD1, GAS1, HHIP, IFNGR2, KCNC3, KIF19, KLHDC7B, LACTB2, LIG4, LMBRD1, MSH6, MYO18B, NCOR1, NDUFV2, NEK6, NUBP1, NUDT21, NUP98, PCDHGC4, PDGFRA, PLA2G6, POLR2G, PPM1M, RINL, RPS16, RPS23, RUFY1, RYR1, SLC9A9, SNAI1, SNRNP27, SSBP1, STAMBP, STX19, TAL1, TDG, TLE6, TNPO2, TOPORS, TPPP3, WNT5A, YAP1

Column: NIHMS1554664-supplement-Sup_DataSet_5.xlsx-GO_SCZ-Unnamed_103
Caption: top of the list by performing an incremental enrichment analysis (Methods, see Supplementary Data 4–**5**)  Supplementary Data 5 Gene ontologies of brain disorder risk genes based on cMAGMA
Genes (70): A3GALT2, ABI1, ACKR1, ADAR, APC, ATP13A2, ATP6V0A4, ATXN2L, BHLHE41, CALM3, CALR, CCT2, CFL1, CLVS1, CNOT7, COX5A, CTCFL, DLG4, DMRTA2, ENPEP, EPHA7, EREG, ETV5, FABP7, FBL, FDX1, FEZF1, GABARAP, GOT1L1, GPI, HDAC5, HES1, IFT38, IVD, JAK3, KALRN, KIF2B, KIT, LSM1, MICAL2, MOSMO, MPHOSPH10, MYO18A, MYO5A, NANOS2, PARD6G, PARK7, PBK, PCBP2, PIF1, PLEKHG4, POLH, POLR3D, PPP1R1B, PROX2, PSMD9, PTK2B, RBPJ, RPL32, SLC2A4, SLF2, TRIM58, UBE2M, UBE4A, UBLCP1, UCHL5, USP22, UTP23, WDTC1, ZNHIT1

Column: NIHMS1554664-supplement-Sup_DataSet_5.xlsx-GO_SCZ-Unnamed_104
Caption: top of the list by performing an incremental enrichment analysis (Methods, see Supplementary Data 4–**5**)  Supplementary Data 5 Gene ontologies of brain disorder risk genes based on cMAGMA
Genes (71): AGO4, AGTPBP1, AHNAK, ANXA2, ARID1A, BRSK2, CALM3, CAV1, CDH5, CDO1, CNOT2, CTH, CYC1, DAGLB, DDX50, DNAJB1, EFNB2, EGR1, EIF2A, EZH2, FASN, FEZ2, FLVCR1, GABBR2, HACD4, HOXD13, IFT57, ISG20, JAK1, JTB, KIF18A, LMTK2, LUZP1, MAP3K7, MCL1, MSX2, MYH6, MYO5A, NUDT7, PCSK6, POLR2I, PRKAR1A, PSMD9, PSMF1, PTAFR, RAB13, RAB39A, RACGAP1, RCC2, RIC3, RPGRIP1L, RPL37A, RUSC1, SHANK3, SMAD2, SMC5, SNAP25, SOX21, SPTBN4, SRC, SRGAP3, TATDN1, TEC, TGFB1, THBS1, TMEM17, TOX2, TRIM28, UGP2, USP39, VPS16

Column: NIHMS1554664-supplement-Sup_DataSet_5.xlsx-GO_SCZ-Unnamed_105
Caption: top of the list by performing an incremental enrichment analysis (Methods, see Supplementary Data 4–**5**)  Supplementary Data 5 Gene ontologies of brain disorder risk genes based on cMAGMA
Genes (68): ADAM10, ADCY3, ADRA1A, AGMAT, ANXA2, ARNT, BLK, BORA, C1orf210, CCP110, CD2BP2, CDKN2A, CEP170, CHRM3, CHRNB2, CKAP5, CREB1, DDC, DENND1B, DZIP1, E2F8, FURIN, GFI1, GLI3, GNRHR, HPCA, HSP90B1, KCTD10, KCTD21, KYAT1, MAPK15, MASTL, MED1, MEGF8, MET, MYH6, NANOG, NPPC, ORAI2, PKLR, PLXNA1, PLXNB1, PLXNB2, POLH, PPP1R36, PRPSAP2, PSMB2, RAB11FIP5, RACGAP1, RAD51C, RAD9A, ROBO1, RPL12, RPS19, RPS3A, SESN2, SHH, SMDT1, SMG5, SNAI1, SNRPD2, SNX32, SOX9, SPTAN1, SPTSSB, UBE4B, VPS33B, ZHX2

Column: NIHMS1554664-supplement-Sup_DataSet_5.xlsx-GO_SCZ-Unnamed_106
Caption: top of the list by performing an incremental enrichment analysis (Methods, see Supplementary Data 4–**5**)  Supplementary Data 5 Gene ontologies of brain disorder risk genes based on cMAGMA
Genes (68): ANKFY1, ASB14, ATAD1, B2M, BECN1, BTRC, CALM2, CDK9, CLRN1, CXCR4, DHX40, DNAH10, DNMT3A, ELL, EPHB2, FAM89B, FOXK2, FZD6, GABPB2, GAL3ST4, GATA2, HCFC2, HES5, HGS, HIPK1, IDO1, KLF16, KLHL21, LHX2, LRRC8E, MAGI2, MAIP1, MED1, MSTN, MUS81, MYCBPAP, MYO1C, NDUFB1, NEK1, NFKB1, NOP53, PARP1, POLR1C, RAMAC, RANBP3L, RAP2B, RBPJL, REXO4, RP1, RPL7L1, SEC11A, SIPA1L1, SPAG8, SPTLC3, SYMPK, SYT11, TBC1D13, TBX2, TEX14, THRA, TMEM79, TNNC1, TRAF3, UBXN2A, USP5, WARS2, YTHDF2, ZFPM2

Column: NIHMS1554664-supplement-Sup_DataSet_5.xlsx-GO_SCZ-Unnamed_107
Caption: top of the list by performing an incremental enrichment analysis (Methods, see Supplementary Data 4–**5**)  Supplementary Data 5 Gene ontologies of brain disorder risk genes based on cMAGMA
Genes (67): ADAM10, AGXT, AREG, ATG13, ATP6V1C2, CCT6A, CD3E, CDC42SE1, CHD2, CHD7, CHRNA1, CIAO1, CIB3, CLDN7, CLP1, CNOT7, DCST1, ELL, EPHB2, FEV, FOXP1, GPHN, GRPEL2, HACL1, HNRNPD, HOXA1, HSP90B1, KIF13A, KIF26B, LAMTOR4, LITAF, LRRC8D, MAP2K5, MBP, MEIS1, MELK, MICU2, MTR, MYO1C, MYOG, NCAPH, PARD6G, PGAP1, PLCG1, PPIB, RECQL5, RHOT1, RIC1, RNF8, RPP30, SGCE, SNRPB, SOX2, SOX4, SPAG8, SSBP4, SYT6, TBC1D28, TCP1, TDP2, TGM3, TLE4, TULP2, UBE2D2, UCN, UQCR10, UQCRC2

Column: NIHMS1554664-supplement-Sup_DataSet_5.xlsx-GO_SCZ-Unnamed_108
Caption: top of the list by performing an incremental enrichment analysis (Methods, see Supplementary Data 4–**5**)  Supplementary Data 5 Gene ontologies of brain disorder risk genes based on cMAGMA
Genes (67): ARHGAP12, CACNB2, CHMP6, CIRSR, CLDN5, CLPX, DDX49, DDX5, DNAJB6, DTNA, EGR2, ENDOD1, ENDOV, EPB41L5, FBXL4, FGF5, GAB1, GMPPB, HEG1, IFT54, INPP5B, ITGA2, KDM4C, KIF13B, KMO, LIF, LRRFIP1, MAP3K6, MCCC2, METTL21C, MND1, NBR1, NCAPH, NCOA7, NDUFA12, NEUROD2, NFASC, NOG, NOL3, NR1H2, NTRK1, NUMA1, OTOP1, OVOL2, PAQR5, PBXIP1, PC, PIAS3, PIGN, PIK3R1, PKP4, PPP3CA, PRPF8, PSD4, RALY, RGP1, RPL7, RYR2, SCRIB, SLC38A2, SMG5, SRD5A1, TBC1D9B, TRAF2, TUBB4A, YWHAB, ZNF503

Column: NIHMS1554664-supplement-Sup_DataSet_5.xlsx-GO_SCZ-Unnamed_109
Caption: top of the list by performing an incremental enrichment analysis (Methods, see Supplementary Data 4–**5**)  Supplementary Data 5 Gene ontologies of brain disorder risk genes based on cMAGMA
Genes (67): ABCC3, ABCE1, ACTR1A, AIF1L, ARC, BAG5, CDK5R1, CLASP2, CLDN6, CLN3, CPSF7, CUL9, DAND5, DENND1B, DISP3, DUS4L, DUSP18, EIF4ENIF1, ENOSF1, FGF2, FMN2, FOXP2, GATA3, GIGYF2, HMGCL, HOXA3, IMMP2L, KIF18A, KIF23, KIF4B, KLC3, KLF3, LIG4, LRP4, MINK1, MRPL11, NCOA2, NIPBL, NKX6-1, NLN, NMNAT1, P2RX4, PAX8, PCCA, PDIA3, PIK3R1, PPARD, PPARG, PRKACB, PTEN, RAPGEF1, RHBDL3, RNF2, RNF41, RRAD, RUNDC1, SCAF1, SEM1, SGMS1, SPINT1, STAT1, SURF6, TCF15, TDG, TENM2, UBE2G1, UNC13B

Column: NIHMS1554664-supplement-Sup_DataSet_5.xlsx-GO_SCZ-Unnamed_110
Caption: top of the list by performing an incremental enrichment analysis (Methods, see Supplementary Data 4–**5**)  Supplementary Data 5 Gene ontologies of brain disorder risk genes based on cMAGMA
Genes (65): ABHD2, ADCY10, ADGRV1, CACNG8, CAPNS1, CATSPER2, CLDN24, DARS2, DHX15, DVL1, EFNB2, EGF, EGFR, ENGASE, FAF2, FGD3, FOSB, FRS2, FSCN2, FZD2, GARS1, GBA1, GPI, HACD2, IGFBP5, INO80, INPP5F, KCNMB4, KIF15, LFNG, LRIF1, LRRK2, MAP3K12, MED10, MNS1, NDUFA6, NOCT, NSRP1, OTUD4, P2RX4, PBX1, PDS5A, PHIP, PHYKPL, PLXNB1, POLD4, PRKACB, PTPN9, RAD9A, RPL7A, RPS29, RYR3, SART1, SCLY, SGSM1, SHCBP1L, SIPA1, SMC3, TBC1D8, TCIRG1, TMEM231, TNNI3, TUBGCP4, WBP2, ZNF451

Column: NIHMS1554664-supplement-Sup_DataSet_5.xlsx-GO_SCZ-Unnamed_111
Caption: top of the list by performing an incremental enrichment analysis (Methods, see Supplementary Data 4–**5**)  Supplementary Data 5 Gene ontologies of brain disorder risk genes based on cMAGMA
Genes (67): ABL2, ARG1, ARL2, AXIN2, BCL9L, BMAL1, BMPR1B, CACNG2, CALM3, CASP3, CERS1, CNIH3, COXFA4L2, CSNK1A1, DAG1, DCP1B, DDX25, DNAJC21, DNAJC8, DNMBP, EPHA7, ERCC4, F2RL1, FGF7, GLUL, GPC2, HOXA5, IGFBP1, ILK, INPP5B, IQCF6, IRX5, KRT36, LAMA5, MAP9, MARVELD3, MED1, MED23, MINDY2, MYH4, NKX2-5, NOTCH1, NTRK3, ODAD1, PARP1, PAX1, PIK3R4, POLE, PPM1D, PPP2R2A, PTCD1, RAB3IP, RIDA, RNF122, RPS3, RUVBL1, SAMD9, SAPCD2, SHTN1, SOS1, TAF1L, TFAM, TRIM54, TRPV4, WASHC5, YOD1, ZRANB3

Column: NIHMS1554664-supplement-Sup_DataSet_5.xlsx-GO_SCZ-Unnamed_112
Caption: top of the list by performing an incremental enrichment analysis (Methods, see Supplementary Data 4–**5**)  Supplementary Data 5 Gene ontologies of brain disorder risk genes based on cMAGMA
Genes (67): ADAM15, ALDH7A1, ARL3, ASS1, ATG9B, ATP6V1B2, ATP8B2, BCL11B, BCL2, BMP2, CCT7, CDK5, CDKN1B, CRBN, DLST, DPF2, EPHA4, EXOSC6, FAU, FOXD3, GMNN, HOXA6, HRAS, HSPA8, IGF1R, IL3, KCTD11, LOXHD1, LPIN3, LSM8, MACF1, MAGI2, MAX, MVB12B, MYO15B, NDUFA13, NOG, PCDH8, PDE4C, PIGY, PKP4, POLR2L, PPIC, PSEN2, PSMA1, RAB11FIP2, RACGAP1, RAD9B, RET, RPS27, RRM1, RUVBL1, SMTNL1, SNX2, SYT3, TAF6, TARBP2, TAX1BP3, TBC1D10B, TENM4, TOM1L1, TYMS, UBTF, VHL, WNT7B, ZMIZ2, ZWINT

Column: NIHMS1554664-supplement-Sup_DataSet_5.xlsx-GO_SCZ-Unnamed_113
Caption: top of the list by performing an incremental enrichment analysis (Methods, see Supplementary Data 4–**5**)  Supplementary Data 5 Gene ontologies of brain disorder risk genes based on cMAGMA
Genes (64): ABHD2, AIMP2, ALDH6A1, ANXA6, ARFGAP3, BHLHE40, C8G, CKS2, CLDN4, COX8C, CREBRF, DCHS1, DCLRE1C, DDB2, DDX6, DNAH11, DRD2, EIF2B1, EIF3K, EVX1, FGF8, GLUL, GUCY1A2, HSPD1, JSRP1, KIF20B, KIF27, KLHL21, LSM4, LYVE1, MAB21L1, MYCBPAP, NANOS2, NPPA, NTRK3, PARP1, PARVB, PDILT, PKLR, PLAGL2, POLE, PPP3R1, PTEN, RASA4B, RNF41, RNF7, SCN5A, SIX1, SKAP1, SKOR2, SPINT2, STAR, SYNE1, TBC1D26, TBX18, TICAM2, TMC1, TMEM108, TNFRSF19, TRIM24, TRIM37, USP6, VIL1, WLS

Column: NIHMS1554664-supplement-Sup_DataSet_5.xlsx-GO_SCZ-Unnamed_114
Caption: top of the list by performing an incremental enrichment analysis (Methods, see Supplementary Data 4–**5**)  Supplementary Data 5 Gene ontologies of brain disorder risk genes based on cMAGMA
Genes (61): ARF1, ARTN, ATP6V0D2, CACNB3, CBX1, CENPE, CLASP2, COBL, COXFA4, CRTAP, CTNNB1, DPEP3, EDN3, ERBB2, ERCC4, FBF1, GABBR2, GJB2, GOT1, GPHA2, GREM1, GRHL1, HABP4, HAND1, HIVEP3, HSD17B4, IFT56, IQCF3, IRF3, KDM6B, KRT17, MDM2, NEDD8, OCLN, PFKM, PIWIL2, POLR2A, PPP1CA, PRKAG1, RASGRP1, REEP3, RGS8, RHBDD1, RPL32, RPP38, RPTOR, RRS1, SGCE, SHMT1, SLIT3, SNCA, SPIN1, SRC, SYK, TBC1D12, TCIRG1, TIMELESS, TOP3A, TTC21B, USP4, VPS16

Column: NIHMS1554664-supplement-Sup_DataSet_5.xlsx-GO_SCZ-Unnamed_115
Caption: top of the list by performing an incremental enrichment analysis (Methods, see Supplementary Data 4–**5**)  Supplementary Data 5 Gene ontologies of brain disorder risk genes based on cMAGMA
Genes (61): ABTB1, ADRM1, AGFG1, ANK2, APOBEC1, ATF4, CAMTA2, CAV1, CCDC85C, CDC42BPA, CEP131, CORIN, DRGX, EDC3, EIF4EBP2, EML5, ENPP3, EPB42, EXOSC3, EXOSC9, FBXL8, FLOT2, GDPGP1, GEN1, GLDC, GLIS2, GRB2, GTF2H1, HCRTR2, HES5, HOOK3, IFIT5, KHDRBS3, KIF15, KIF21A, LETM1, LPIN1, MAD2L1BP, MAPK4, MPP7, MYCN, MYH4, MYO18A, MYO5A, P4HA1, PDP2, PFN1, PIN1, PLOD3, PPID, PROX1, ROBO2, SCYL1, SDHD, SLIT2, SMO, SUB1, TBK1, TLR2, TRIM44, VAMP2

Column: NIHMS1554664-supplement-Sup_DataSet_5.xlsx-GO_SCZ-Unnamed_116
Caption: top of the list by performing an incremental enrichment analysis (Methods, see Supplementary Data 4–**5**)  Supplementary Data 5 Gene ontologies of brain disorder risk genes based on cMAGMA
Genes (58): ABRAXAS2, ARID1A, ATP5F1B, BCL10, C2CD5, CDC42BPB, CEMIP2, CIITA, CLDN9, CTNNB1, CX3CR1, DIS3L2, DLL1, EPHA2, EPHA5, FCHSD2, FOXP2, GABRA6, GAS2L3, GEMIN4, GLI3, GSN, IQCE, KLHDC3, MAPK7, MKLN1, MMS19, NPY2R, NRBP2, NUMA1, NUP210L, OTOGL, P4HTM, PALLD, PPP1R3B, PRKCE, RALGAPA1, RAX, RBM38, RC3H1, SARDH, SESN3, SIX1, SLC6A4, SLX1B, SMARCD2, SNRPA1, TBCA, TENT5C, TIRAP, TRAF3, TRDMT1, TSEN2, UQCC3, USP34, VPS16, WWC1, YEATS2

Column: NIHMS1554664-supplement-Sup_DataSet_5.xlsx-GO_SCZ-Unnamed_117
Caption: top of the list by performing an incremental enrichment analysis (Methods, see Supplementary Data 4–**5**)  Supplementary Data 5 Gene ontologies of brain disorder risk genes based on cMAGMA
Genes (58): ABL2, ABTB3, ADPRH, AJUBA, AXL, BCL11B, BMPR1B, BRSK2, C1QTNF5, CCT2, CEP41, CHD7, CHMP1B, CREB3L4, DDX5, EME1, EREG, GABRB3, GBX2, GNB2, GTF2H3, HNF1A, HOXD10, IMMP1L, KLK14, LARGE1, LDB1, LGALS3, LMO7, MAPK14, MAX, MTCL2, MTRR, NDUFS3, NPM1, NPM3, PCYT2, PDXDC1, PI4K2A, POC1A, PPP1R14B, PRKN, PSME3, RAD51B, RBPJ, RITA1, RXRA, SDS, SRD5A1, STRIP1, SUMO1, TCERG1, TENM2, TGFBR1, TNNT2, UBXN2B, UNC13C, YWHAE

Column: NIHMS1554664-supplement-Sup_DataSet_5.xlsx-GO_SCZ-Unnamed_118
Caption: top of the list by performing an incremental enrichment analysis (Methods, see Supplementary Data 4–**5**)  Supplementary Data 5 Gene ontologies of brain disorder risk genes based on cMAGMA
Genes (58): AGO3, ANKMY2, AQP1, ASCL1, ATAD1, ATF4, ATP10D, BMAL1, C5, CCL19, CCT8, CEP120, CLDN25, COL5A1, CRIPTO, DDX55, DHTKD1, DUSP10, DYRK3, EGFR, EZH1, FADD, FEM1B, FOXO1, GLP1R, GLS2, GTPBP4, KIF25, KIF2B, LAMTOR4, MAP1A, MAP9, MOV10, MRPS11, NACA, NFE2L2, NPAS3, NPHP1, NR4A3, PAM16, PEPD, POFUT3, POLR3C, PTPRM, RANGRF, RIN1, RNF38, RUVBL2, SERPING1, SIGMAR1, SLC2A4, SNX9, TBX3, TNNI3, TUB, UBE3A, USP29, ZRANB2

Column: NIHMS1554664-supplement-Sup_DataSet_5.xlsx-GO_SCZ-Unnamed_119
Caption: top of the list by performing an incremental enrichment analysis (Methods, see Supplementary Data 4–**5**)  Supplementary Data 5 Gene ontologies of brain disorder risk genes based on cMAGMA
Genes (57): AARS2, AGPAT2, ARHGAP1, ASCC3, ATF5, ATP2A2, ATP5MF, ATP6V1G3, BCAS3, CAMK1, CEP44, CHRNA1, CLDN23, CLIP1, CNOT8, CPLANE1, DHX9, DOC2B, EDEM3, EFNA3, ENOPH1, EXT2, FOXP2, GLI3, GLUL, GPLD1, HDAC5, HSPA6, INTS2, JTB, KAT2B, KATNAL2, KCNK4, KDM4C, LAMA5, LIN7C, LRRD1, NAA11, NAV2, NBR1, OGFOD3, PGF, POLR1D, PRMT7, PSPH, RLBP1, RNF121, RPS17, SERPINH1, SPAG16, THBS3, TNFAIP1, TOP1MT, UBE4B, UBXN2A, USPL1, XRCC3

Column: NIHMS1554664-supplement-Sup_DataSet_5.xlsx-GO_SCZ-Unnamed_120
Caption: top of the list by performing an incremental enrichment analysis (Methods, see Supplementary Data 4–**5**)  Supplementary Data 5 Gene ontologies of brain disorder risk genes based on cMAGMA
Genes (55): ABRAXAS2, AFG2A, AK1, APBA1, ATP5PO, BMP6, CAST, CCNA1, CCND3, CDK9, CHEK2, CLN3, DDX28, EPHA5, EXOG, FBXO11, FER, FEZF1, FKBP2, FTSJ3, GNA13, GNMT, GNRH1, HID1, HIP1R, HSPA2, IFT20, KCNIP3, KDM6B, KHDC4, KIF20A, LATS1, LRRC4C, MYBPC3, MYH6, MYO1A, NPL, NPPA, NPR2, PCID2, PPM1E, PPP3CA, RAB13, RAC3, RAD51D, ROBO1, RPTOR, SHMT2, SNCA, SUPT6H, TBC1D10C, TBCD, UCHL5, YRDC, ZEB2
